Gene lists read by software from the paper's tables and supplementary files (Rummagene). Names were converted to human gene symbols, whatever the organism studied; row order is not kept.

Genes (6): GAPDH, NLRP3, NLRC4, NLRP6, AIM2, NLRP1
Column: ijms-21-03337.nxml--Gene
Caption: PCR Drymix according to the manufacturer’s instructions. The primer sets used are described in **Table 1**  RT-PCR primer sequences for inflammasome componentsNLRP1ReverseNLRP3NLRP6NLRC4AIM2ASCCaspase-1 (p10)GAPDH

Paper: PMC7246622
